Paper: PMC9530161
Gene lists read by software from the paper's tables and supplementary files (Rummagene). Names were converted to human gene symbols, whatever the organism studied; row order is not kept.

Column: 41419_2022_5296_MOESM2_ESM.xlsx-Tab5_KDM5C-KD-down_genes-Table_5_Down_regulated_genes_in_KDM5C-KD_KDM5C-KD1_Control_overlap_KDM5C-KD2_Control
Caption: PCR. β-actin was used for normalization. The sequences of primers are in Supplementary Table **11**  Sup. Datasets
Genes (424): ACKR3, ACOT7, ACTBL2, ADAM8, ADAMTS1, ADAP1, ADGRF1, ADGRF5, ADGRG1, ADGRL2, AFF3, AGR2, AKAP12, AKR1C1, ALDH3A1, ALPP, AMPH, ANGPTL2, ANKRD50, ANOS1, ANTXR2, ARHGAP24, ARHGEF19, ARHGEF6, ARL15, ARMH4, ARRB2, ASAH2, ATP6V0D2, ATP8A1, AXIN2, B3GNT7, BAMBI, BDH2, BEX5, BMAL1, BMERB1, BRSK1, BTBD9, C18orf54, C1orf53, CACNG7, CALB2, CALHM2, CAP2, CAPRIN2, CARD6, CASTOR1, CCDC126, CCDC149, CCDC163, CCDC28B, CCDC68, CCDC69, CCL2, CCND1, CCNJL, CDK5, CELF2, CEMIP, CERS6, CFAP58, CFB, CFH, CHAC1, CHRDL1, CHSY3, CITED1, CLEC2B, CLGN, CLTRN, CMKLR1, CMKLR2, COL6A3, CORO2B, CPQ, CPVL, CRIP2, CRTC1, CSF2, CSF3, CSRP2, CST1, CST2, CST3, CST4, CTNNBIP1, CXCL1, CXCL10, CXCL8, CXCR4, CXXC1, CYB5A, CYB5R2, CYFIP2, CYP26B1, CYTH4, DBN1, DDAH2, DDX39A, DEFB1, DEPP1, DEPTOR, DFFB, DHRS2, DIPK2A, DMBT1, DPYSL2, DTNA, DUSP4, EDN2, EHF, ELAPOR2, EMB, EML1, EML6, ENPP1, ENPP4, EPHA2, EPHA4, ERRFI1, ETV1, EYA3, FAM13A, FAM174B, FAM43A, FARSA, FAT4, FGF5, FIG4, FNDC4, FRAS1, FZD1, FZD8, G0S2, GALNT10, GALNT6, GCDH, GCKR, GDPD1, GFAP, GGCX, GHDC, GINS4, GLIPR1, GLRX, GPANK1, GPC6, GPR146, GPR153, GPR160, GPR39, H2BC11, H2BC17, HACL2, HAS3, HDAC6, HHIP, HID1, HLA-DMA, HLA-DMB, HLA-DRA, HMGA1, HMGN5, HMSD, HOXD1, HTR7, HTRA1, ICA1, ICAM3, IDI2, IFIT2, IGFBP4, IGFL1, IL17RB, IL31RA, IL6, ISM1, ITGA10, ITGA2, ITPR1, JAG1, JAK2, JAZF1, KCNK1, KCNS3, KHDRBS3, KLC4, KLF13, KLF7, KLRC2, KRT17, KRT86, KYNU, LAMB2, LAMC2, LBH, LDHD, LDOC1, LEF1, LFNG, LGALS12, LPAR1, LPXN, LTBP1, LUM, LYPD1, MAL2, MAML3, MAN1A1, MAN2B1, MANSC1, MARCKSL1, MAST4, MECOM, MEF2C, METTL25, MFNG, MGAT4A, MIIP, MMP14, MOCS1, MORC4, MREG, MUSK, MVB12A, MXD1, MYEOV, MYO1F, NALF1, NCOR2, NECTIN1, NEGR1, NEO1, NES, NET1, NEURL2, NGFR, NHERF2, NLRP3, NR1D1, NR2F1, NUTM2A, OAS2, OSR1, OTUB2, P2RY6, PAPSS1, PARD6A, PDCL3, PDE4D, PDGFRL, PDLIM5, PEAR1, PGCKA1, PGF, PGM5, PGPEP1, PHC1, PHETA1, PI16, PID1, PIK3R3, PINLYP, PKIA, PLAC1, PLAT, PLAU, PLCB4, PLXNA1, PMEPA1, PNPLA6, PORCN, POU2F2, PPFIBP2, PPP2R2C, PRDX2, PRELID2, PRICKLE4, PRKAR2B, PRSS12, PRX, PSMB10, PTGS2, PTN, PTPN13, PTRHD1, RAB38, RAB3A, RADX, RALGAPA2, RAPGEF3, RASSF4, RGS2, RHOJ, RND1, RNF128, RNF152, RNF215, RNF5, RNFT2, ROBO1, ROM1, S100A16, S100A5, S100A6, S100P, SACK1A, SALL2, SAMD12, SAT1, SATB1, SCN5A, SCP2, SDC2, SEC14L2, SEMA3A, SEPSECS, SERPINB8, SERPINB9, SERPINI1, SERTAD1, SERTAD2, SESN3, SH2B3, SH3BGRL2, SH3RF3, SHC3, SHISA2, SHOX2, SHROOM2, SLAIN1, SLC14A1, SLC1A1, SLC20A1, SLC22A15, SLC27A1, SLC38A4, SLC39A8, SLC4A11, SLC6A9, SLC7A7, SLCO4A1, SMAD1, SORL1, SOX4, SPANXD, SPDEF, SPNS2, SPRED3, SPRY1, SPRY2, SPRY4, ST3GAL6, STEAP1, STK38L, STX10, SUSD2, SUSD5, TBC1D8B, TENT5C, TET2, TFF1, TFF2, TFF3, TIMP1, TIMP3, TMEM163, TMEM170B, TMEM171, TMEM198, TMEM38A, TMEM71, TMTC2, TNFRSF10D, TNFRSF11A, TNFRSF11B, TNFRSF9, TNFSF10, TNFSF15, TNPO2, TOGARAM2, TRAM1L1, TRDMT1, TRIB2, TRIM22, TRPS1, TRPV4, TSHZ1, TSPAN1, TSPAN12, TSPAN8, TSPAN9, TTC32, TXK, USP44, VAMP5, VARS2, VEPH1, VIPR1, VPS28, WASHC3, WDR83, WDR83OS, WFDC3, WFS1, WHR1, YJU2B, ZC4H2, ZFTA, ZMAT5, ZNF175, ZNF223, ZNF404, ZNF571, ZNF618, ZNF684, ZNF709, ZNF713, ZNF792, ZNF804A, ZSCAN16, ZSCAN2, ZSWIM4

Column: 41419_2022_5296_MOESM2_ESM.xlsx-Tab6_KDM5C-KD-up_genes-Table_6_Up_regulated_genes_in_KDM5C-KD_KDM5C-KD1_Control_overlap_KDM5C-KD2_Control
Caption: PCR. β-actin was used for normalization. The sequences of primers are in Supplementary Table **11**  Sup. Datasets
Genes (445): ABHD17A, ABI3BP, ACOT1, ACOT2, ACOT4, ADAMTSL1, ADAP2, AIF1L, ALDH1A3, ALDH1L1, ALDH3B1, ALS2CL, ANK2, ANKFN1, ANO2, ANO9, ANTKMT, APLN, APLP1, APOC1, APOLD1, AREG, ARHGAP27, ARHGEF25, ARHGEF35, ARHGEF5, ARSG, ARSL, ATP1A3, ATP6V1E2, ATP9A, ATRNL1, B4GALNT1, B4GALNT4, BICC1, BIK, BMPER, BOLA1, BRCA1, C11orf86, C1QL1, C1RL, C2, CAMSAP3, CARD16, CASP1, CATSPER1, CATSPERZ, CC2D2A, CCBE1, CCDC122, CCDC148, CCDC190, CCDC85B, CCL28, CD163L1, CDC42EP5, CDH24, CDH4, CDK18, CELSR1, CERS4, CHMP4C, CITED4, CLBA1, CLDN1, CLDN23, CLDN3, CLIC3, CLTA, COMTD1, COPZ2, COX6B2, CRABP2, CSAG1, CSPG4, CSPG5, CT55, CTSC, CTU1, CTXN1, CYP11A1, CYP24A1, CYRIA, DAW1, DBH, DDO, DENND4C, DLK2, DLX4, DMD, DMKN, DNAJC30, DOCK10, DPH6, DPP4, DUS3L, DUSP8, EFCAB10, EMX1, EPCAM, EPOP, EREG, ERFE, ERVMER34-1, ESRP2, EVI2A, EVI2B, EXOSC6, EXPH5, EYA4, FAM117A, FAM133A, FAM234B, FAM241B, FAM81A, FAM86B1, FBXL13, FBXO6, FCMR, FGF1, FHIP1A, FRMPD4, FST, FTH1, FTL, FUCA2, FXN, GABPB2, GDPD5, GJA1, GJB3, GLIPR2, GMFG, GNG7, GPCPD1, GPNMB, GPR135, GPX7, GRB7, GRTP1, GSTO2, GYG2, GYPC, H2AX, H3C2, H4C8, HAGHL, HAUS6, HBE1, HCLS1, HES6, HES7, HEYL, HIP1, HKDC1, HMGB2, HOXB9, HOXD3, HS3ST3B1, HSPB1, ID3, IER3, IER5L, IFT22, IGFBPL1, IGSF3, IKBKG, IL18, IL24, IL6R, IL7R, IQCH, IRF5, IRS2, IRX1, IRX3, ITGA7, ITGBL1, JAK3, JDP2, JHY, JPH1, KBTBD11, KITLG, KLC3, KRABD1, KRABD5, KREMEN2, KRT81, L3HYPDH, LAGE3, LAMB1, LETM2, LMTK3, LPAR2, LPAR5, LPL, LRP3, LRRC61, LSR, LY6K, MAGEA3, MAGEA6, MAGEC1, MAGEC2, MAN1C1, MAP6, MAPK12, MAPK15, MAPRE3, MARVELD1, MATN2, MCRIP2, MDK, MEIS3, MELK, MESP1, MEST, METTL26, MEX3D, MGAT5B, MIF, MISP, MLH3, MMP15, MMP24, MOXD1, MPHOSPH6, MPP2, MRPS34, MT1A, MT1E, MT1F, MUC1, MX1, MYBL2, MYLK, MYO1D, MYPN, MYSM1, NAA11, NABP1, NDRG4, NEURL1B, NFATC1, NHLRC1, NICOL1, NINJ2, NLRP2, NPB, NPR1, NPTXR, NRARP, NRIP1, NUP210, NXF3, NXPH4, OR51B4, OR51B5, OSBP2, OSGIN1, P3H3, PAGE1, PANX2, PCDH7, PCOLCE2, PDE2A, PDE4DIP, PDE9A, PEG10, PEX11G, PHLDA3, PIERCE1, PIGZ, PIH1D2, PIK3IP1, PIP5KL1, PKIG, PKMYT1, PKP3, PLCG2, PLEKHG4, PLIN2, PNMA8A, POGLUT3, POLR2J3, POMZP3, PON2, PON3, PPL, PPP1R1C, PPP1R3G, PRR22, PRTFDC1, PSG1, PSG2, PSG5, PSG7, PSG8, PTGFRN, PTGS1, PTPN6, PTPRB, PTPRR, RAB36, RAD50, RASA4, RASD2, RASEF, RASGRF1, RBM47, RDM1, RECK, REX1BD, RFLNB, RFX2, RGS5, RGS7, RHEBL1, RHOD, RNF126, RNF43, RPGRIP1L, RPL13, RPP25, RPS2, RRAGA, RTN4R, RTN4RL2, S100A2, SACK1H, SCARA3, SDF2L1, SDR42E1, SEL1L3, SEMA3E, SEMA5A, SERPING1, SH2B2, SH2D3A, SHANK3, SIRPA, SLAMF7, SLC27A2, SLC2A11, SLC30A5, SLC33A2, SLC39A3, SLC39A4, SLC7A11, SLFN13, SMKR1, SNAPC1, SNN, SNRNP70, SNX10, SORCS2, SP110, SPOCD1, SPOCK1, SRRM3, SSX1, ST14, ST6GAL1, ST6GALNAC5, STK11, STK33, STOM, STRIP2, STX11, STX3, STYK1, STYXL1, SULT1C2, SYNGR3, TCF7, TGFBI, TGFBR3L, THRB, TJP2, TLNRD1, TMC8, TMEM121, TMEM139, TMEM144, TMEM238, TNFRSF18, TNFSF18, TOX, TPGS1, TPM1, TRIM61, TRIP6, TSC22D2, TSPAN2, TSPAN33, TSPOAP1, TSPYL5, TTC39A, UBA5, UBE2S, UCN, UCP2, UFSP1, ULK2, UNKL, UQCC1, VASN, VAV1, VDR, VGF, VPS35L, WDR72, XYLB, YDJC, YJEFN3, ZBTB38, ZBTB46, ZFP41, ZFPM1, ZG16B, ZNF107, ZNF114, ZNF138, ZNF254, ZNF267, ZNF273, ZNF428, ZNF503, ZNF525, ZNF579, ZNF580, ZNF620, ZNF680, ZNF7, ZNF771, ZNF783, ZNF837, ZNF865, ZNF92, ZNRF2, ZP3, ZSCAN21, ZSCAN32

Column: 41419_2022_5296_MOESM2_ESM.xlsx-Tab7_TRIM11-KD-down_genes-Table_7_Down-regulated_genes_in_TRIM11-KD_TRIM11-KD1_Control_overlap_TRIM11-KD2_Control
Caption: PCR. β-actin was used for normalization. The sequences of primers are in Supplementary Table **11**  Sup. Datasets
Genes (274): AADAT, ABCA3, ADAM8, ADAMTS1, ADGRL2, ADRA1B, ADTRP, AFF3, AGFG2, AGR2, ALAD, ALKBH2, ALPP, AMIGO2, ANGPTL4, ASAH2, ATP8A1, B3GNT7, B4GALNT3, BABAM1, BANK1, BATF, BEX2, BEX5, BMAL1, BTBD9, C11orf91, C19orf33, C8orf58, CALB2, CAP2, CCDC106, CCDC68, CCDC69, CELF2, CERS6, CFH, CHAC1, CHRDL1, CLEC2B, CLGN, CLPSL2, CNN1, COL11A1, COLGALT2, COMMD1, CPQ, CPVL, CSRP2, CST1, CST2, CST3, CST4, CXCL10, CYFIP2, CYP26B1, CYTH4, DBN1, DDAH2, DDX39A, DEPTOR, DHRS2, DTNA, DTNBP1, DUSP6, ELAPOR2, EML6, ENTPD3, ESAM, ESPN, ETV1, F2RL1, F2RL2, FAM13A, FGF5, FKBP1B, FOXA2, FOXF2, FRAS1, FZD1, FZD8, GALNT6, GAS6, GCDH, GFAP, GINS4, GMNN, GPR146, GPR153, GPR39, GSPT2, GSTT2, H3C10, HHIP, HID1, HLA-DMA, HLX, HMGA1, HMGN5, HOXD1, HSD17B8, HTR7, ICA1, IDNK, IFTAP, IGFBP4, IL17D, IL17RB, IL31RA, INSYN2B, ITGA10, ITIH4, JAG1, JAZF1, KCNS3, KHDRBS3, LAMA4, LBH, LDHD, LEF1, LFNG, LNX1, LRRC8C, LTBP1, LUM, LYPD1, MAL2, MAML3, MAN1A1, MANSC1, MARCKSL1, MAST4, MEF2C, MERTK, METTL25, MGST2, MOCS1, MREG, MRPL40, MSI2, MSRA, MUSK, MVK, MYEOV, MYO1F, NALF1, NDUFB7, NEGR1, NGFR, NHERF2, NLRP3, NR2F1, NUDT18, NUTM2A, OSR1, OTULINL, P2RY2, PAGE5, PDE4D, PGF, PHC1, PHLDA2, PID1, PINLYP, PKDCC, PKIA, PLPP4, PLXNA1, PMEPA1, PMVK, PPFIBP2, PPP2R2C, PRICKLE4, PRMT6, PRSS12, PTK7, PTN, PTPN13, R3HCC1, RAB38, RAB3A, RADX, RAPGEF3, RASEF, RGCC, RHOJ, RIMS1, RNF128, RNF152, RNFT2, RNLS, ROBO1, ROM1, RPH3AL, RPL18A, RPS17, RTBDN, S100A16, S100A4, SALL2, SATB1, SCN5A, SCNN1A, SCP2, SDC2, SERHL2, SERPINB8, SERPINI1, SESN3, SH3BGRL2, SHISA2, SLAIN1, SLAMF7, SLC14A1, SLC1A7, SLC25A23, SLC29A1, SLC37A2, SLC38A4, SLC4A11, SLCO4A1, SMIM29, SMPDL3A, SORL1, SOX4, SP140, SPDEF, SPRED3, SPRY1, SPRY2, SPRY4, SRD5A3, STEAP1, STX1A, SUSD5, SYNGR1, TEKTIP1, TFF1, TFF2, TFF3, TMEM14A, TMEM154, TMEM156, TMEM163, TMEM238, TMEM38A, TMEM45B, TMLHE, TNFRSF11A, TNFSF15, TOGARAM2, TP53I3, TRAM1L1, TRIM22, TRPS1, TRPV2, TRPV4, TSHZ1, TSPAN1, TSPAN12, TSPAN8, TSPAN9, TTC5, UGT8, USP44, VEPH1, VIPR1, WDR83, WFDC3, ZNF613, ZNF618, ZNF713, ZNF804A, ZNF821

Column: 41419_2022_5296_MOESM2_ESM.xlsx-Tab8_TRIM11-KD-up_genes-Table_8_Up-regulated_genes_in_TRIM11-KD_TRIM11-KD1_Control_overlap_TRIM11-KD2_Control
Caption: PCR. β-actin was used for normalization. The sequences of primers are in Supplementary Table **11**  Sup. Datasets
Genes (214): ABCC3, ABCG1, ABI3BP, ACKR3, ACSS1, ADAMTS14, ADAMTSL1, AIF1L, AJM1, AKR1B1, AKR1B10, AKR1C1, AKR1C3, ANO9, APOBEC3F, APOBEC3G, APOE, AREG, ARHGEF35, ARID3A, ARTN, ASS1, ATP9A, AZU1, B4GALNT4, BMPER, C11orf86, C1QL1, C1orf74, C3, C5orf63, CATSPERZ, CCDC74A, CCDC78, CCDC85B, CCN5, CCR10, CD163L1, CDC42EP5, CDK15, CDK18, CEBPD, CILP2, CLDN3, CNOT4, CPAP, CREB3L2, CST6, CX3CL1, CXADR, CXCL16, CYP2S1, DAAM1, DAW1, DDX60L, DIRAS1, DNM3, DPP4, ECSCR, EFNA3, ENTPD7, EPSTI1, EXPH5, F3, FAM107A, FAM229A, FAM241B, FBXO6, FCMR, GADD45A, GAL, GASK1B, GCLM, GDF5, GPR135, GRAMD1B, GRB7, GRIK4, GRTP1, GSDMB, GYG2, HAGHL, HFE, HKDC1, HSPA12A, ICOSLG, IER3, IER5L, IFIH1, IL1B, IL24, IL2RG, IL6R, IL7R, ITGA7, JAG2, JAK3, JCAD, KITLG, KLF17, LACC1, LCN2, LMTK3, LOC728392, LRRC61, LY96, MAGEC1, MATN2, MDGA1, MESP1, MMP24, MOXD1, MT1F, MUC1, MUC4, MX1, MX2, MYO1D, MYSM1, NDRG4, NEU3, NEURL1, NPTXR, NQO1, NRARP, NUAK2, OSGIN1, P3H3, PAGE2B, PANX2, PARD6B, PDE9A, PDZK1IP1, PHF7, PIBF1, PIERCE1, PIH1D2, PLAAT2, PLCG2, PLEKHS1, PODNL1, PPIF, PPL, PPM1J, PTGFRN, PTGS1, PTPRB, PTPRR, RASD2, RBM43, RBM47, RDM1, RECK, RGS4, RGS7, RHEBL1, RSAD2, RTN4R, RTN4RL2, SAA1, SCARF1, SCARF2, SCG5, SEMA3E, SERPINA1, SH3BP5, SIRPA, SLC12A7, SLC22A4, SLC2A11, SLC7A11, SLFN13, SLFN5, SNORC, SOCS1, SORCS2, SP6, SPACDR, STAT4, STMN3, STYK1, SYCE2, TESMIN, TGFB2, THAP8, THBS1, TIGD6, TLN2, TMEM39A, TMEM40, TNFAIP2, TNFRSF18, TNFSF18, TNFSF9, TNIK, TOX, TP53I11, TPGS1, TRIM29, TSSK3, TXNIP, TXNRD1, UCN, UFSP1, UNKL, WDR72, WT1, YJEFN3, ZBTB46, ZNF138, ZNF165, ZNF254, ZNF771, ZNF837

Column: 41419_2022_5296_MOESM2_ESM.xlsx-Tab9_KDM5C-KD-down-DKD-rescued-Table_9_Down-regluted_genes_in_KDM5C-KD_and_rescued_genes_in_DKD
Caption: PCR. β-actin was used for normalization. The sequences of primers are in Supplementary Table **11**  Sup. Datasets
Genes (241): ABCA1, ACKR3, ADAM8, ADAP1, ADGRF1, ADGRG1, AFAP1, AFAP1L2, AKAP12, AKR1C1, AKR1C3, AKR1E2, ALDH3A1, ALDH5A1, ANGPTL2, ANXA6, ANXA8, ARHGEF19, ARHGEF4, ARL8A, ASB9, ASPNAT, ATP7B, ATP9B, B4GALT6, BEND7, BIRC3, C18orf54, C1orf21, C1orf53, CACNG7, CADPS2, CALB2, CALHM2, CCDC149, CCDC28B, CCDC69, CCL2, CD74, CD82, CD83, CDC123, CDKN1A, CEMIP, CERS6, CFB, CHST2, CLGN, CMKLR1, CMKLR2, COBL, COL18A1, COL27A1, COL6A3, CORO2A, CORO2B, CPQ, CRIP2, CRMP1, CSF2, CSF3, CTNNBIP1, CXCL1, CXCL2, CXCL3, CXCL8, CYB5R2, CYP26B1, DDB2, DEPP1, DMBT1, DOP1B, E2F5, EDN2, EHF, EMB, EML1, ENPP1, ENPP4, FAM20C, FAM43A, FBH1, FBP1, FECH, FPR1, FZD1, G0S2, GALNT6, GJB2, GNPDA2, GPR39, GPR68, H2BC17, HAS2, HHIP, HLA-DMA, HLA-DMB, HLA-DRA, HLA-F, HS3ST1, HTR7, IDI2, IFTAP, IL1A, IL27RA, IL31RA, IL6, ISYNA1, JAZF1, KCNN4, KCNS3, KLF13, KLF17, KLHDC8B, KLRC2, KRTAP2-3, LAPTM5, LBH, LEF1, LHX4, LNX1, LTB, LYPD1, MAP3K5, MAP4K4, MAST1, MECOM, MEX3A, MFNG, MGAT4A, MLLT10, MMEL1, MMP1, MORC4, MRC2, MREG, MYL5, NEO1, NES, NET1, NGFR, NIBAN1, NPAS2, NR1D1, NUDT5, OAS2, OLFML2B, OSR1, P2RY6, PDE4B, PDSS1, PDZK1IP1, PFKFB3, PGCKA1, PGF, PGM5, PHYH, PI4K2B, PITPNM1, PLA2G6, PLAAT4, PLAT, PLAU, PLEKHB1, PMCH, PMEPA1, POU2F2, PPFIBP2, PPP2R2C, PPP2R5B, PRICKLE2, PROM2, PRRG4, PRSS12, PTPRJ, RAB15, RAB3D, RARRES2, RASSF4, RAVER2, RBFA, RBPJ, REEP2, RELL1, RGS4, RNF128, ROM1, RRAGD, RSU1, SAA1, SEC14L2, SEC61A2, SEMA3A, SEMA4C, SERTAD2, SH3BGRL, SH3RF3, SH3TC1, SHANK2, SHISA2, SLC20A1, SLC27A1, SLCO4A1, SLIT2, SMAD1, SMAD7, SMAGP, SORL1, SPACA6, SPNS2, SPRED3, SPRY1, SSPN, STARD5, STING1, STN1, TBC1D8B, TFEB, TIMP3, TMEM171, TMEM71, TNFRSF11B, TNFRSF14, TNFRSF9, TNFSF10, TOX2, TRIB2, TTLL7, VAMP5, VASH1, VCAM1, WDR1, WFDC3, WNT9A, ZC4H2, ZFTA, ZNF618, ZNF684, ZNF792, ZNF827, ZSCAN30

Column: 41419_2022_5296_MOESM2_ESM.xlsx-Tab10_KDM5C-KD-up-DKD-rescued-Table_10_Up-regulated_genes_in_KDM5C-KD_and_rescued_genes_in_DKD
Caption: PCR. β-actin was used for normalization. The sequences of primers are in Supplementary Table **11**  Sup. Datasets
Genes (315): ABAT, AIG1, AK5, ANK2, ANKFN1, ANKRD30B, ANTKMT, ANXA10, APBA2, APOC1, APOLD1, ARHGAP28, ARHGAP40, ASF1A, ATOH8, ATP9A, B3GNT3, B3GNT9, BATF, BICDL1, C11orf86, C17orf100, C17orf58, C1QL1, C2, C6orf141, C7orf57, C9orf72, CARD16, CASP1, CASP4, CATSPER1, CBLB, CCBE1, CCDC148, CCR7, CD177, CDH2, CDK14, CENPW, CEP126, CES4A, CFAP300, CGN, CITED2, CLDN3, CNKSR1, COL11A1, COX6B2, COX7B2, CPA4, CPNE5, CRB3, CRYBG2, CSAG1, CSPG4, CT55, CYP11A1, CYRIA, CYSTM1, DAPK1, DDO, DDTL, DEPDC1B, DHCR24, DIO2, DLX3, DMD, DOCK10, DPP4, EFCAB10, EID2B, EIF2AK3, EMX1, ERI2, EVA1B, EYA4, F2RL1, FAM133A, FAM81A, FAM86B1, FBXL16, FERMT3, FGF1, FHL1, FILIP1, FOLR1, FOLR3, FOXO3, FRMPD4, FST, FUCA2, GABRA3, GABRE, GCH1, GDF15, GDPD5, GJA1, GK, GMFG, GNG4, GNGT2, GOLGA7B, GPCPD1, GPNMB, GSTO2, GYPC, H2AC13, H3C2, H4C8, HBE1, HBG2, HCLS1, HENMT1, HES7, HHAT, HIP1, HKDC1, HOGA1, HOXD3, HSD17B2, HSPB8, ID3, IFT38, IL18, IL6R, INKA2, IQCK, IRX1, IRX5, ITGA7, ITGB3, KBTBD11, KLF5, KLF9, KLHL29, KRABD1, KRT81, L3HYPDH, LAMA1, LARGE1, LBP, LETM2, LHFPL4, LPAR5, LPCAT1, LY6K, MAGEA1, MAGEA11, MAGEA3, MAGEA6, MAGEC1, MAGEC3, MAN1C1, MAOA, MAP6, MAPRE3, MARVELD2, MCAM, MDGA1, MEIS3, MEST, MID2, MISP, MITF, MMP28, MOB3B, MOSPD1, MOXD1, MPZ, MSX2, MT1A, MT1E, MTM1, MTUS1, MYH14, MYLK, MYO1D, MYPN, NAA11, NAGPA, NAV2, NHLRC1, NPM2, NPPB, NPR1, NRIP1, NRXN3, NTF3, NUPR1, NXF3, OAS1, OR51B4, OR51B5, OSTM1, P3H3, PAG1, PAGE1, PBX1, PCDH7, PCNX4, PDE1C, PDZK1, PEG10, PEX11G, PHLDA3, PHOSPHO1, PKIB, PKIG, PLCE1, PLIN2, PLSCR4, PMP22, PON3, PPME1, PPP1R1C, PRKCH, PRR22, PSG1, PSG2, PSG4, PSG7, PSG8, PTPN6, PTPRQ, PTPRR, PVR, RALA, RASEF, RASGRP3, RBM20, RELN, RFLNB, RGN, RNF223, RSPH3, SACK1H, SBSN, SCARA3, SCIN, SDR42E1, SELPLG, SEMA3D, SEMA3E, SGF29, SH2B2, SLAMF7, SLC16A12, SLC22A23, SLC33A2, SLCO2A1, SMKR1, SNAPC1, SNCG, SNN, SNX10, SP110, SP140, SPOCK1, SRGN, SSX1, ST14, ST6GAL1, STC2, STX11, STX3, SULT1A1, SULT1C2, SUN3, SUSD1, SYBU, SYNGR3, SYTL2, TENM1, TENM3, TES, THRB, THSD7B, TLL1, TMC8, TMEM139, TMEM144, TMEM154, TMEM160, TMEM184A, TMEM238, TMEM98, TMLHE, TOX, TPPP3, TRIM59, TRIM61, TSC22D2, TSPYL5, UCN, ULBP2, ULK2, UPP1, UQCC1, VASN, VCAN, WASF1, WDR72, WWOX, XAGE1B, ZDHHC14, ZG16B, ZNF114, ZNF165, ZNF267, ZNF300, ZNF334, ZNF585B, ZNF704, ZP3
